Paper: PMC5756848
Source: Rummagene, which extracts columns of genes from supplementary tables. Genes are given as human symbols even where the study used another organism, and not in the table's order.

Column: ECE3-8-88.nxml--Unnamed_0
Caption: analyses were conducted for (1) Azorina, C. jacobaea and C. bravensis, (2) Musschia, and (**3**)  Estimation of divergence dates of Macaronesian accessions within Campanulaceae using BEAST as means and 95% highest posterior densities (HPD), in millions of years (Mya)C1C2C3C4C5C6C7C8C9C10C11C12
Genes (8): C12orf57, C2, C3, C4A, C5, C6, C7, C9
